Gene lists read by software from the paper's tables and supplementary files (Rummagene). Names were converted to human gene symbols, whatever the organism studied; row order is not kept.

Genes (5): SIRT3, SIRT4, SIRT5, TSPO, VDAC1
Column: 12967_2023_Article_4286.pdf-1-Protein

Genes (5): FECH, OPA1, PHB1, UCP2, UQCRB
Column: 12967_2023_Article_4286.pdf-2-Protein

Paper: PMC10324193
